Gene lists read by software from the paper's tables and supplementary files (Rummagene). Names were converted to human gene symbols, whatever the organism studied; row order is not kept.

Genes (1199): AANAT, ABCD1, ABCG2, ABHD10, ABHD5, ABO, ACBD4, ACCS, ACCSL, ACOT12, ACOXL, ACP1, ACP2, ACSL6, ACTA2, ACTB, ACTR6, ACVR2A, ADA2, ADAM11, ADAM15, ADAMTS13, ADAMTS17, ADCY4, ADGB, ADGRG1, ADGRG3, ADGRG5, ADGRV1, ADIPOQ, ADSS2, AFF3, AGO2, AHCYL1, AHI1, AKAP1, AKAP10, AKAP19, ALDH1A2, ALDH9A1, ALG9, ALKAL2, ALOX12, ALPL, ALX3, AMBP, AMBRA1, AMFR, AMPH, ANK3, ANKAR, ANKMY1, ANKMY2, ANKRD1, ANKRD13A, ANKRD18A, ANKRD28, ANO10, ANO6, ANXA3, ANXA9, AP1M2, AP1S2, AP4E1, AQP8, AQP9, ARAP1, ARAP2, ARCN1, ARF1, ARF6, ARFGAP2, ARFRP1, ARHGAP1, ARHGAP15, ARHGAP26, ARHGAP4, ARHGAP8, ARHGDIG, ARHGEF9, ARPC1B, ARRDC3, ART3, ASCC1, ASDURF, ASGR2, ASNSD1, ASPRV1, ATAD2, ATF7IP, ATG13, ATG16L2, ATG4D, ATP13A2, ATP1B2, ATP2B1, ATP5MF, ATP5MF-PTCD1, ATP5MG, ATP8A2, AVPR2, AXIN1, B3GAT1, B3GNT5, B9D1, BACC1, BBLN, BCAP31, BCL2L1, BCL2L11, BCL6B, BCS1L, BEST2, BICDL2, BLACAT1, BLTP3B, BMP2K, BNIPL, BOLA2B, BRAF, BTD, BTF3L4, BUD31, BYSL, BZW2, C11orf52, C12orf76, C16orf96, C1QL1, C1orf21, C1orf35, C1orf50, C1orf56, C20orf173, C20orf202, C21orf140, C22orf15, C2CD4D, C2orf42, C4orf50, C6orf89, C8orf76, CA1, CA13, CA3, CA5B, CACNA1B, CALB2, CALR, CAPN10, CAPZA2, CASP10, CASP2, CASP8, CATSPERE, CC2D1B, CC2D2B, CCDC102A, CCDC18, CCDC190, CCDC192, CCDC43, CCDC57, CCDC66, CCDC91, CCDC93, CCKAR, CCL18, CCL23, CCL3, CCL3L3, CCL4, CCL4L2, CCND3, CCR9, CCT8, CD247, CD2BP2, CD3D, CD3E, CD3G, CD68, CD69, CD7, CDAN1, CDC42SE1, CDH6, CDIP1, CDK1, CDK18, CDKN2A, CDKN2B, CDKN2D, CEACAM1, CEACAM21, CEACAM4, CEACAM8, CEP250, CEP41, CEP43, CEP72, CERCAM, CERS2, CFAP144, CFAP44, CFAP57, CFAP68, CHCHD10, CHCHD6, CHFR, CHMP4A, CHRAC1, CHST3, CHST4, CIDEB, CIZ1, CKAP2L, CKMT2, CKS1B, CLCN1, CLDN19, CLDN6, CLDN9, CLEC10A, CLEC18A, CLEC2D, CLTRN, CMPK2, CNFN, CNKSR2, CNN3, CNOT9, COMMD6, COPB2, COPG2, COPS3, COPS8, COQ4, CORO1A, CORO7, CORO7-PAM16, COX4I2, COX8A, CPA1, CPA4, CPA5, CPNE5, CPSF4, CRIPT, CROCC, CRYAB, CSF1, CSF2, CSF3R, CSNK1D, CSNK1E, CSPG4, CSTPP1, CTDSPL, CTXND2, CWC27, CXCL17, CXCL9, CXCR3, CXCR6, CXorf49, CXorf49B, CYFIP2, CYGB, CYP2U1, CYTH3, DAAM1, DAND5, DAPP1, DBF4B, DCAKD, DCST1, DCST2, DCTPP1, DDB2, DDR2, DDT, DDTL, DDX17, DDX18, DDX47, DECR2, DEFB123, DEFB124, DEGS2, DEPDC4, DERL3, DESI1, DESI2, DHPS, DHRS1, DHX37, DIO1, DIXDC1, DLAT, DLEU7, DLG5, DLGAP3, DLX1, DLX2, DNAAF11, DNAJA3, DNAJB14, DNASE2, DNM1, DOC2B, DPH1, DPM3, DRC7, DRC9, DTHD1, DTNA, DUOX1, DUOX2, DUOXA1, DUOXA2, DUSP28, DYNC2I2, DYNLT5, EBNA1BP2, EBP, EDDM13, EDEM3, EDN2, EFCAB11, EFCAB12, EFNA1, EFNA3, EFNA4, EFNA4-EFNA3, EI24, EIF1B, EIF3E, EIF4A1, EIF4A2, ELFN1, ELK4, EMSY, ENTPD1, ENTPD3, EPCIP, EPDR1, EPHA1, EPM2A, EPN2, ERBB4, ERFE, ERGIC3, ERMAP, ERP44, ESPNL, ESYT2, EVL, EXOC4, EXT2, F2, FAM114A2, FAM131B, FAM156A, FAM185A, FAM220A, FAM234A, FAM234B, FARSA, FAS, FBN2, FBXL18, FBXO10, FBXO30, FBXO38, FBXO39, FBXO43, FBXW9, FCAR, FCGR2A, FCGR2B, FCGR3A, FCGR3B, FCHSD2, FDXACB1, FERMT3, FETUB, FEZ1, FGF18, FKBP6, FKTN, FLACC1, FLAD1, FLCN, FLRT1, FMNL1, FNDC5, FNTA, FOXP1, FSCN1, FSD1L, FTO, FTSJ1, FUT8, FXR2, FYCO1, GABPB2, GADD45GIP1, GALNT1, GALNT10, GALNT2, GALNT4, GAREM1, GARIN3, GARIN5A, GCDH, GCNA, GDF5, GET3, GIT2, GJC1, GJC2, GLB1L2, GLB1L3, GLE1, GMCL1, GMEB2, GMPR2, GNAO1, GNG14, GOLGA2, GOLGA3, GOLGA8B, GPA33, GPC1, GPR173, GPR35, GPRC5A, GPRC5D, GRHPR, GSTT2, GSTT2B, GUK1, GVQW3, GYPA, GYPB, GYPE, H1-10, H2AZ1, HACD2, HACL1, HADH, HARBI1, HAT1, HAUS2, HAVCR2, HBS1L, HCFC1R1, HDAC9, HDHD5, HEBP1, HELZ2, HERC6, HES5, HES6, HEXIM1, HEXIM2, HGSNAT, HIBCH, HIC1, HIC2, HIVEP2, HIVEP3, HLA-A, HM13, HMBOX1, HMCES, HMGB1, HMOX2, HOOK2, HOOK3, HOXC10, HOXC11, HOXC12, HOXC13, HOXC4, HOXC5, HOXC6, HOXC8, HOXC9, HPCA, HRG, HSD17B4, HSD17B7, HSDL2, HSPA6, HSPB2, HTR4, HTR7, IBA57, ID1, IDH3G, IFI44, IFI44L, IFT122, IFT25, IFT46, IFT54, IFT74, IFT81, IKZF2, IL12B, IL13, IL16, IL17RA, IL1A, IL1B, IL20RB, IL22, IL3, IL32, IL4, IL5, ILF3, ILKAP, IMMP2L, IMP3, INO80C, INTS6L, INVS, IPO4, IPO9, IQSEC2, IRF1, IRF9, IRS2, ITGA4, ITGA9, ITK, JAKMIP1, JAML, JPH1, JUN, JUNB, KANTR, KATNAL1, KATNB1, KCNC3, KCNE1, KCNE2, KCNJ4, KCNMA1, KCNS2, KDELR3, KDM5C, KEAP1, KIAA1958, KIF12, KIF13B, KIF18A, KIF3A, KIR2DL1, KIR2DL3, KIR2DL4, KIR3DL1, KIR3DL2, KIR3DL3, KLF1, KLHDC1, KLHDC2, KLHL30, KLHL34, KLRB1, KMT2A, KNG1, KRI1, L1CAM, LAMTOR3, LCMT1, LCN2, LDLR, LEF1, LEMD1, LENEP, LHFPL2, LILRB4, LIME1, LINGO4, LIPE, LMLN, LMO7, LMOD1, LOC101059915, LOC122455342, LOC128125817, LOC128125818, LPA, LRCH3, LRRC19, LRRC42, LRRC52, LRRC57, LRRC72, LRRN3, LSM10, LTB4R, LTB4R2, LTN1, LUC7L, LY96, LYPLA1, LYPLAL1, LYSMD4, LYZL1, LZTFL1, MACROD1, MAD1L1, MADD, MAP3K14, MAP3K7CL, MAPK7, MAPRE2, MARK2, MAST1, MBD4, MBD5, MCF2L2, MCFD2, MCM2, MCTS2, MDP1, MED20, MED22, MED7, MEF2A, MEGF8, MEI1, MEIKIN, MEIOC, MEP1B, MEST, METAP1D, METTL15, MFAP2, MFAP3, MFAP4, MGAT5, MGST3, MIF, MINDY1, MKLN1, MLLT11, MMEL1, MMP11, MMP25, MORN1, MPDU1, MPRIP, MPZL2, MPZL3, MRPL28, MRPL55, MRPL9, MRPS15, MRPS22, MRPS33, MRPS6, MSTN, MTAP, MTCH1, MTF2, MTMR6, MTRF1, MXD1, MYB, MYBPC2, MYBPC3, MYC, MYEOV, MYH14, MYL11, MYLK, MYSM1, NAA10, NAA16, NAA40, NAAA, NAPSA, NAV1, NBPF3, NCALD, NCAPG2, NCK1, NCR1, NDC1, NDUFB2, NDUFV3, NECTIN3, NEDD8, NEDD8-MDP1, NEMF, NFATC4, NHSL3, NIFK, NIPAL2, NKAPD1, NLRP7, NMB, NME4, NME8, NMNAT3, NMRAL1, NMT1, NOP9, NPIPB13, NPM1, NR1H2, NR1H3, NR4A2, NR6A1, NSUN5, NT5DC4, NT5M, NTNG1, NUDT21, NUDT22, NUP58, NUTM2A, NUTM2D, OAZ3, OBSCN, ODF2, OLFM3, OLFML2A, OR1F1, ORC4, ORMDL1, OSBPL11, OSCP1, OSGEPL1, OTUB1, OVCA2, P3H1, PACSIN3, PADI2, PANK4, PAX5, PAXBP1, PBXIP1, PCBP1, PDAP1, PDE4A, PDIA2, PDPR, PDZD4, PER2, PEX10, PGAP6, PGBD5, PHF20L1, PHLDB1, PHLDB2, PI16, PI4KB, PIGF, PIH1D2, PKNOX1, PKNOX2, PLAA, PLBD1, PLCD3, PLCD4, PLCH2, PLCXD2, PLD1, PLD6, PLEKHA5, PLXNA1, PLXNB3, PMM1, PMS1, POC1B, POC1B-GALNT4, PODXL2, POGZ, POLD1, POLR1E, POLR2A, POLR2J2, POLR2J3, POLR2K, POMK, POP1, PORCN, POU2F1, PPARA, PPEF2, PPIL1, PPM1F, PPM1K, PPP4R1, PRCD, PRDM7, PRDX2, PRKCQ, PRMT6, PRR5, PRR5-ARHGAP8, PRUNE1, PRXL2B, PSG3, PSMA8, PSMB4, PSMD4, PSMF1, PTBP2, PTBP3, PTCD1, PTGER3, PTGES2, PTK2, PTPN9, PTPRN2, PYGO2, RAB11FIP3, RABGGTA, RAD21L1, RAD23A, RAD50, RADX, RALA, RALBP1, RAP1GDS1, RASA4, RASA4B, RASGRF2, RBM3, RBP1, RBP2, RBPJ, RCOR2, REC8, REM1, RER1, RESF1, REXO4, RFC4, RFX5, RGCC, RGS1, RGS11, RGS13, RGS2, RGS20, RGS3, RHBDF2, RIDA, RIMBP3C, RIPK3, RNASEH2A, RNASEH2B, RNASEK, RNASET2, RNF112, RNF125, RNF128, RNF138, RNF144A, RNF175, RNF19A, RNF216, RNF25, RNPEPL1, RORC, RPGRIP1L, RPH3AL, RPL14, RPL35A, RPL7A, RPP30, RPS6KA2, RRM2B, RSAD2, RTBDN, RTEL1, RTN4RL1, RWDD2B, S100PBP, S1PR3, S1PR5, SACK1A, SAT2, SAXO6, SCAMP1, SCARB1, SCGB1C2, SCLY, SCPEP1, SCYL2, SDAD1, SDHB, SEC11A, SEC14L1, SECTM1, SELENBP1, SEMA6C, SENP3, SEPTIN1, SEPTIN9, SET, SETDB1, SFRP2, SFRP4, SGIP1, SH3YL1, SHBG, SHC1, SHC3, SHF, SHISA4, SHLD2, SHPRH, SIDT1, SIN3A, SLC12A2, SLC16A11, SLC16A13, SLC16A3, SLC20A1, SLC22A3, SLC22A4, SLC22A5, SLC25A25, SLC25A29, SLC25A47, SLC27A4, SLC28A2, SLC2A11, SLC2A4RG, SLC35G2, SLC38A1, SLC38A2, SLC38A5, SLC44A2, SLC44A3, SLC50A1, SLC5A3, SLC60A1, SLC6A20, SLX1A, SMARCA4, SMARCB1, SMG6, SMIM10L2A, SMIM10L3, SMIM11, SMIM34, SMPX, SNAP23, SNPH, SNRNP27, SNU13, SNUPN, SNX33, SNX4, SOCS5, SORD, SOSTDC1, SOX15, SOX6, SPAG1, SPATA32, SPC24, SPDYE2, SPDYE2B, SPECC1, SPI1, SPIB, SPICE1, SPIN4, SPINK7, SPINK9, SPMIP3, SPOCK2, SPTAN1, SRPK3, SS18, SSR4, ST6GALNAC1, ST6GALNAC2, ST7, STAMBPL1, STARD10, STARD5, STARD9, STAU2, STIP1, STK3, STK36, STK40, STKLD1, STMN3, STRADB, STRIP1, STT3A, STX18, STXBP5, STYXL2, SUCLG2, SULT1A3, SURF1, SURF2, SURF4, SURF6, SVBP, SVIL, SWI5, SYCE2, SYNC, SYNJ1, TACSTD2, TAGLN3, TAL2, TAMM41, TAS2R41, TAS2R60, TASOR, TBC1D10B, TBC1D25, TBC1D31, TBC1D3B, TBC1D3I, TBC1D4, TBC1D5, TCEA1, TCHP, TDP1, TDRKH, TEK, TEKT1, TEX10, TEX19, TG, TGM1, THAP12, THEM4, THEM5, THOC6, THRB, THSD8, TINF2, TLE7, TLR2, TM9SF1, TMC3, TMCO1, TMED5, TMEM117, TMEM121B, TMEM125, TMEM184B, TMEM191C, TMEM25, TMEM269, TMEM35B, TMEM54, TMEM71, TMEM74B, TMPRSS7, TNFAIP8, TNFRSF12A, TNFRSF14, TNFRSF6B, TNFSF12, TNFSF12-TNFSF13, TNFSF13, TNPO2, TOMM5, TOP3B, TP53, TPK1, TPPP, TPRA1, TPTEP2-CSNK1E, TRAK2, TRAPPC8, TRIM50, TRIR, TRPT1, TSHZ2, TSN, TSPAN5, TSPYL2, TSSK4, TTC36, TTC7A, TXNDC12, TXNRD3, UBC, UBE2E3, UBE2L3, UBE2L5, UBE2W, UBE4A, UBL4B, UBLCP1, UCHL3, UCHL5, UPK3BL1, UPK3BL2, UQCC1, URM1, USO1, USP16, USP37, USP42, USP49, VASN, VGLL4, WARS1, WARS2, WDR13, WDR4, WDR73, WDR83, WNT2, WNT3A, WNT7B, WRAP53, WWP2, XRCC6, XXYLT1, YARS1, YIPF1, YY1, ZBED8L, ZBTB4, ZBTB46, ZBTB5, ZBTB7B, ZCCHC13, ZCCHC7, ZCCHC9, ZDHHC11, ZDHHC11B, ZEB1, ZFP64, ZFYVE9, ZGPAT, ZHX1, ZHX1-C8orf76, ZKSCAN2, ZKSCAN5, ZMYM1, ZMYM6, ZNF106, ZNF121, ZNF142, ZNF19, ZNF200, ZNF205, ZNF213, ZNF217, ZNF23, ZNF26, ZNF394, ZNF408, ZNF426, ZNF431, ZNF48, ZNF519, ZNF561, ZNF562, ZNF582, ZNF583, ZNF605, ZNF618, ZNF619, ZNF620, ZNF621, ZNF655, ZNF667, ZNF675, ZNF681, ZNF687, ZNF691, ZNF714, ZNF724, ZNF726, ZNF771, ZNF789, ZNF84, ZNF91, ZRANB2, ZRSR2, ZSCAN10, ZSCAN2, ZSCAN5A, ZYX
Column: 1805216.f6.txt--Target_mRNA_geneID
Caption: Table S6: the list of cis-acting target genes according DE-lncRNAs  Click here for additional data file

Genes (1187): AANAT, ABCD1, ABCG2, ABHD10, ABHD5, ABO, ACBD4, ACCS, ACCSL, ACOT12, ACOXL, ACP1, ACP2, ACSL6, ACTA2, ACTB, ACTR6, ACVR2A, ADA2, ADAM11, ADAM15, ADAMTS13, ADAMTS17, ADCY4, ADGB, ADGRG1, ADGRG3, ADGRG5, ADGRV1, ADIPOQ, ADSS2, AFF3, AGO2, AHCYL1, AHI1, AKAP1, AKAP10, AKAP19, ALDH1A2, ALDH9A1, ALG9, ALKAL2, ALOX12, ALPL, ALX3, AMBP, AMBRA1, AMFR, AMPH, ANK3, ANKAR, ANKMY1, ANKMY2, ANKRD1, ANKRD13A, ANKRD18A, ANKRD28, ANO10, ANO6, ANXA3, ANXA9, AP1M2, AP1S2, AP4E1, AQP8, AQP9, ARAP1, ARAP2, ARCN1, ARF1, ARF6, ARFGAP2, ARFRP1, ARHGAP1, ARHGAP15, ARHGAP26, ARHGAP4, ARHGAP8, ARHGDIG, ARHGEF9, ARPC1B, ARRDC3, ART3, ASCC1, ASDURF, ASGR2, ASNSD1, ASPRV1, ATAD2, ATF7IP, ATG13, ATG16L2, ATG4D, ATP13A2, ATP1B2, ATP2B1, ATP5MF, ATP5MF-PTCD1, ATP5MG, ATP8A2, AVPR2, AXIN1, B3GAT1, B3GNT5, B9D1, BACC1, BBLN, BCAP31, BCL2L1, BCL2L11, BCL6B, BCS1L, BEST2, BICDL2, BLACAT1, BLTP3B, BMP2K, BNIPL, BOLA2B, BRAF, BTD, BTF3L4, BUD31, BYSL, BZW2, C11orf52, C12orf76, C16orf96, C1QL1, C1orf21, C1orf35, C1orf50, C1orf56, C20orf173, C20orf202, C21orf140, C22orf15, C2CD4D, C2orf42, C4orf50, C6orf89, C8orf76, CA1, CA13, CA3, CA5B, CACNA1B, CALB2, CALR, CAPN10, CAPZA2, CASP10, CASP2, CASP8, CATSPERE, CC2D1B, CC2D2B, CCDC102A, CCDC18, CCDC190, CCDC192, CCDC43, CCDC57, CCDC66, CCDC91, CCDC93, CCKAR, CCL18, CCL23, CCL3, CCL3L1, CCL4, CCL4L2, CCND3, CCR9, CCT8, CD247, CD2BP2, CD3D, CD3E, CD3G, CD68, CD69, CD7, CDAN1, CDC42SE1, CDH6, CDIP1, CDK1, CDK18, CDKN2A, CDKN2B, CDKN2D, CEACAM1, CEACAM21, CEACAM4, CEACAM8, CEP250, CEP41, CEP43, CEP72, CERCAM, CERS2, CFAP144, CFAP44, CFAP57, CFAP68, CHCHD10, CHCHD6, CHFR, CHMP4A, CHRAC1, CHST3, CHST4, CIDEB, CIZ1, CKAP2L, CKMT2, CKS1B, CLCN1, CLDN19, CLDN6, CLDN9, CLEC10A, CLEC18A, CLEC2D, CLTRN, CMPK2, CNFN, CNKSR2, CNN3, CNOT9, COMMD6, COPB2, COPG2, COPS3, COPS8, COQ4, CORO1A, CORO7, CORO7-PAM16, COX4I2, COX8A, CPA1, CPA4, CPA5, CPNE5, CPSF4, CRIPT, CROCC, CRYAB, CSF1, CSF2, CSF3R, CSNK1D, CSNK1E, CSPG4, CSTPP1, CTDSPL, CTXND2, CWC27, CXCL17, CXCL9, CXCR3, CXCR6, CXorf49, CXorf49B, CYFIP2, CYGB, CYP2U1, CYTH3, DAAM1, DAND5, DAPP1, DBF4B, DCAKD, DCST1, DCST2, DCTPP1, DDB2, DDR2, DDT, DDTL, DDX17, DDX18, DDX47, DECR2, DEFB123, DEFB124, DEGS2, DEPDC4, DERL3, DESI1, DESI2, DHPS, DHRS1, DHX37, DIO1, DIXDC1, DLAT, DLEU7, DLG5, DLGAP3, DLX1, DLX2, DNAAF11, DNAJA3, DNAJB14, DNASE2, DNM1, DOC2B, DPH1, DPM3, DRC7, DRC9, DTHD1, DTNA, DUOX1, DUOX2, DUOXA1, DUOXA2, DUSP28, DYNC2I2, DYNLT5, EBNA1BP2, EBP, EDDM13, EDEM3, EDN2, EFCAB11, EFCAB12, EFNA1, EFNA3, EFNA4, EI24, EIF1B, EIF3E, EIF4A1, EIF4A2, ELFN1, ELK4, EMSY, ENTPD1, ENTPD3, EPCIP, EPDR1, EPHA1, EPM2A, EPN2, ERBB4, ERFE, ERGIC3, ERMAP, ERP44, ESPNL, ESYT2, EVL, EXOC4, EXT2, F2, FAM114A2, FAM131B, FAM156A, FAM185A, FAM220A, FAM234A, FAM234B, FARSA, FAS, FBN2, FBXL18, FBXO10, FBXO30, FBXO38, FBXO39, FBXO43, FBXW9, FCAR, FCGR2A, FCGR2B, FCGR2C, FCGR3A, FCGR3B, FCHSD2, FDXACB1, FERMT3, FETUB, FEZ1, FGF18, FKBP6, FKTN, FLACC1, FLAD1, FLCN, FLRT1, FMNL1, FNDC5, FNTA, FOXP1, FSCN1, FSD1L, FTO, FTSJ1, FUT8, FXR2, FYCO1, GABPB2, GADD45GIP1, GALNT1, GALNT10, GALNT2, GALNT4, GAREM1, GARIN3, GCDH, GCNA, GDF5, GET3, GIT2, GJC1, GJC2, GLB1L2, GLB1L3, GLE1, GMCL1, GMEB2, GMPR2, GNAO1, GNG14, GOLGA2, GOLGA3, GOLGA8B, GPA33, GPC1, GPR173, GPR35, GPRC5A, GPRC5D, GRHPR, GSTT2, GSTT2B, GUK1, GVQW3, GYPA, GYPB, GYPE, H1-10, H2AZ1, HACD2, HACL1, HADH, HARBI1, HAT1, HAUS2, HAVCR2, HBS1L, HCFC1R1, HDAC9, HDHD5, HEBP1, HELZ2, HERC6, HES5, HES6, HEXIM1, HEXIM2, HGSNAT, HIBCH, HIC1, HIC2, HIVEP2, HIVEP3, HLA-A, HM13, HMBOX1, HMCES, HMGB1, HMOX2, HOOK2, HOOK3, HOXC10, HOXC11, HOXC12, HOXC13, HOXC4, HOXC5, HOXC6, HOXC8, HOXC9, HPCA, HRG, HSD17B4, HSD17B7, HSDL2, HSPA6, HSPB2, HTR4, HTR7, IBA57, ID1, IDH3G, IFI44, IFI44L, IFT122, IFT25, IFT46, IFT54, IFT74, IFT81, IKZF2, IL12B, IL13, IL16, IL17RA, IL1A, IL1B, IL20RB, IL22, IL3, IL32, IL4, IL5, ILF3, ILKAP, IMMP2L, IMP3, INO80C, INTS6L, INVS, IPO4, IPO9, IQSEC2, IRF1, IRF9, IRS2, ITGA4, ITGA9, ITK, JAKMIP1, JAML, JPH1, JUN, JUNB, KANTR, KATNAL1, KATNB1, KCNC3, KCNE1, KCNE2, KCNJ4, KCNMA1, KCNS2, KDELR3, KDM5C, KEAP1, KIAA1958, KIF12, KIF13B, KIF18A, KIF3A, KIR2DL1, KIR2DL3, KIR2DL4, KIR3DL1, KIR3DL2, KIR3DL3, KLF1, KLHDC1, KLHDC2, KLHL30, KLHL34, KLRB1, KMT2A, KNG1, KRI1, L1CAM, LAMTOR3, LCMT1, LCN2, LDLR, LEF1, LEMD1, LENEP, LHFPL2, LILRB4, LIME1, LINGO4, LIPE, LMLN, LMO7, LMOD1, LPA, LRCH3, LRRC19, LRRC42, LRRC52, LRRC57, LRRC72, LRRN3, LSM10, LTB4R, LTB4R2, LTN1, LUC7L, LY96, LYPLA1, LYPLAL1, LYSMD4, LYZL1, LZTFL1, MACROD1, MAD1L1, MADD, MAP3K14, MAP3K7CL, MAPK7, MAPRE2, MARK2, MAST1, MBD4, MBD5, MCF2L2, MCFD2, MCM2, MCTS2, MDP1, MED20, MED22, MED7, MEF2A, MEGF8, MEI1, MEIKIN, MEIOC, MEP1B, MEST, METAP1D, METTL15, MFAP2, MFAP3, MFAP4, MGAT5, MGST3, MIF, MINDY1, MKLN1, MLLT11, MMEL1, MMP11, MMP25, MORN1, MPDU1, MPRIP, MPZL2, MPZL3, MRPL28, MRPL55, MRPL9, MRPS15, MRPS22, MRPS33, MRPS6, MSTN, MTAP, MTCH1, MTF2, MTMR6, MTRF1, MXD1, MYB, MYBPC2, MYBPC3, MYC, MYEOV, MYH14, MYL11, MYLK, MYSM1, NAA10, NAA16, NAA40, NAAA, NAPSA, NAV1, NBPF3, NCALD, NCAPG2, NCK1, NCR1, NDC1, NDUFB2, NDUFV3, NECTIN3, NEDD8, NEDD8-MDP1, NEMF, NFATC4, NHSL3, NIFK, NIPAL2, NKAPD1, NLRP7, NMB, NME4, NME8, NMNAT3, NMRAL1, NMT1, NOP9, NPIPB13, NPM1, NR1H2, NR1H3, NR4A2, NR6A1, NSUN5, NT5DC4, NT5M, NTNG1, NUDT21, NUDT22, NUP58, NUTM2A, NUTM2D, OAZ3, OBSCN, ODF2, OLFM3, OLFML2A, OR1F1, ORC4, ORMDL1, OSBPL11, OSCP1, OSGEPL1, OTUB1, OVCA2, P3H1, PACSIN3, PADI2, PANK4, PAX5, PAXBP1, PBXIP1, PCBP1, PDAP1, PDE4A, PDIA2, PDPR, PDZD4, PER2, PEX10, PGAP6, PGBD5, PHF20L1, PHLDB1, PHLDB2, PI16, PI4KB, PIGF, PIH1D2, PKNOX1, PKNOX2, PLAA, PLBD1, PLCD3, PLCD4, PLCH2, PLCXD2, PLD1, PLD6, PLEKHA5, PLXNA1, PLXNB3, PMM1, PMS1, POC1B, POC1B-GALNT4, PODXL2, POGZ, POLD1, POLR1E, POLR2A, POLR2J2, POLR2J3, POLR2K, POMK, POP1, PORCN, POU2F1, PPARA, PPEF2, PPIL1, PPM1F, PPM1K, PPP4R1, PRCD, PRDM7, PRDX2, PRKCQ, PRMT6, PRR5, PRR5-ARHGAP8, PRUNE1, PRXL2B, PSG3, PSMA8, PSMB4, PSMD4, PSMF1, PTBP2, PTBP3, PTCD1, PTGER3, PTGES2, PTK2, PTPN9, PTPRN2, PYGO2, RAB11FIP3, RABGGTA, RAD21L1, RAD23A, RAD50, RADX, RALA, RALBP1, RAP1GDS1, RASA4, RASA4B, RASGRF2, RBM3, RBP1, RBP2, RBPJ, RCOR2, REC8, REM1, RER1, RESF1, REXO4, RFC4, RFX5, RGCC, RGS1, RGS11, RGS13, RGS2, RGS20, RGS3, RHBDF2, RIDA, RIMBP3C, RIPK3, RNASEH2A, RNASEH2B, RNASEK, RNASET2, RNF112, RNF125, RNF128, RNF138, RNF144A, RNF175, RNF19A, RNF216, RNF25, RNPEPL1, RORC, RPGRIP1L, RPH3AL, RPL14, RPL35A, RPL7A, RPP30, RPS6KA2, RRM2B, RSAD2, RTBDN, RTEL1, RTN4RL1, RWDD2B, S100PBP, S1PR3, S1PR5, SACK1A, SAT2, SAXO6, SCAMP1, SCARB1, SCGB1C2, SCLY, SCPEP1, SCYL2, SDAD1, SDHB, SEC11A, SEC14L1, SECTM1, SELENBP1, SEMA6C, SENP3, SET, SETDB1, SFRP2, SFRP4, SGIP1, SH3YL1, SHBG, SHC1, SHC3, SHF, SHISA4, SHLD2, SHPRH, SIDT1, SIN3A, SLC12A2, SLC16A11, SLC16A13, SLC16A3, SLC20A1, SLC22A3, SLC22A4, SLC22A5, SLC25A25, SLC25A29, SLC25A47, SLC27A4, SLC28A2, SLC2A11, SLC2A4RG, SLC35G2, SLC38A1, SLC38A2, SLC38A5, SLC44A2, SLC44A3, SLC50A1, SLC5A3, SLC60A1, SLC6A20, SLX1A, SMARCA4, SMARCB1, SMG6, SMIM10L2A, SMIM11, SMIM34, SMPX, SNAP23, SNPH, SNRNP27, SNU13, SNUPN, SNX33, SNX4, SOCS5, SORD, SOSTDC1, SOX15, SOX6, SPAG1, SPATA32, SPC24, SPDYE2, SPDYE2B, SPECC1, SPI1, SPIB, SPICE1, SPIN4, SPINK7, SPINK9, SPMIP3, SPOCK2, SPTAN1, SRPK3, SSR4, ST6GALNAC1, ST6GALNAC2, ST7, STAMBPL1, STARD10, STARD5, STARD9, STAU2, STIP1, STK3, STK36, STK40, STKLD1, STMN3, STRADB, STRIP1, STT3A, STX18, STXBP5, SUCLG2, SULT1A3, SURF1, SURF2, SURF4, SURF6, SVBP, SVIL, SWI5, SYCE2, SYNC, SYNJ1, TACSTD2, TAGLN3, TAL2, TAMM41, TAS2R41, TAS2R60, TASOR, TBC1D10B, TBC1D25, TBC1D31, TBC1D3B, TBC1D3I, TBC1D4, TBC1D5, TCEA1, TCHP, TDP1, TDRKH, TEK, TEKT1, TEX10, TEX19, TG, TGM1, THAP12, THEM4, THEM5, THOC6, THRB, THSD8, TLE7, TLR2, TM9SF1, TMC3, TMCO1, TMED5, TMEM117, TMEM121B, TMEM125, TMEM184B, TMEM191C, TMEM25, TMEM269, TMEM35B, TMEM54, TMEM71, TMEM74B, TMPRSS7, TNFAIP8, TNFRSF12A, TNFRSF14, TNFRSF6B, TNFSF12, TNFSF12-TNFSF13, TNFSF13, TNPO2, TOMM5, TOP3B, TP53, TPK1, TPPP, TPRA1, TPTEP2-CSNK1E, TRAK2, TRAPPC8, TRIM50, TRIR, TRPT1, TSHZ2, TSN, TSPAN5, TSPYL2, TSSK4, TTC36, TTC7A, TXNDC12, TXNRD3, UBC, UBE2E3, UBE2L3, UBE2L5, UBE2W, UBE4A, UBL4B, UBLCP1, UCHL3, UCHL5, UPK3BL1, UQCC1, URM1, USO1, USP16, USP37, USP42, USP49, VASN, VGLL4, WARS1, WARS2, WDR13, WDR4, WDR73, WDR83, WNT2, WNT3A, WNT7B, WRAP53, WWP2, XRCC6, XXYLT1, YARS1, YIPF1, YY1, ZBED8L, ZBTB4, ZBTB46, ZBTB5, ZBTB7B, ZCCHC13, ZCCHC7, ZCCHC9, ZDHHC11, ZDHHC11B, ZEB1, ZFP64, ZFYVE9, ZGPAT, ZHX1, ZHX1-C8orf76, ZKSCAN2, ZKSCAN5, ZMYM1, ZMYM6, ZNF106, ZNF121, ZNF142, ZNF19, ZNF200, ZNF205, ZNF213, ZNF217, ZNF23, ZNF26, ZNF394, ZNF408, ZNF426, ZNF431, ZNF48, ZNF519, ZNF561, ZNF562, ZNF582, ZNF583, ZNF605, ZNF618, ZNF619, ZNF620, ZNF621, ZNF655, ZNF667, ZNF675, ZNF681, ZNF687, ZNF691, ZNF714, ZNF724, ZNF726, ZNF771, ZNF789, ZNF84, ZNF91, ZRANB2, ZRSR2, ZSCAN10, ZSCAN2, ZSCAN5A, ZYX
Column: 1805216.f6.txt--Target_mRNA_genename
Caption: Table S6: the list of cis-acting target genes according DE-lncRNAs  Click here for additional data file

Genes (1012): ABCA1, ABCB1, ABCB10, ABCC4, ABCG2, ABTB1, ACACB, ACADSB, ACHE, ACKR1, ACOT13, ACP1, ACP5, ACSL1, ACSL6, ADAMTS19, ADAMTS3, ADGRG1, ADGRG5, ADHFE1, ADIPOR1, ADM, AFF1, AGAP1, AGBL5, AGFG1, AGTRAP, AHSP, AIMP2, AKAP19, AKR1E2, AKT3, ALAS2, ALDH1A2, ALDH5A1, ALPK1, AMFR, AMZ1, ANK1, ANKH, ANKRD22, ANKRD28, ANKRD9, ANOS1, ANP32B, ANTXR1, ANXA3, AP2A1, AP2B1, AP2M1, AP2S1, AP3B2, APBA2, APBB1, APOBEC3A, APOBEC3C, APOM, AQP1, ARG1, ARG2, ARHGAP10, ARHGEF12, ARHGEF37, ARL4A, ARL4C, ARL6IP1, ASAP1, ASCC2, ASIP, ASNS, ASPM, ATF5, ATG9A, ATOSB, ATP13A4, ATP1B2, ATP2B2, ATP5F1B, ATP5F1E, ATP6V0A1, ATP6V0C, ATP6V1D, ATRNL1, B3GAT1, B3GNT8, B4GALT3, BABAM1, BACE2, BAG1, BAG6, BARD1, BATF2, BBOF1, BCAM, BCL11B, BCL2L1, BCL2L13, BCL6, BEND7, BEST3, BIRC2, BLVRB, BMP2K, BMPR1A, BMX, BNIP3L, BPGM, BRD4, BRIP1, BSG, BST1, BTBD17, BTF3, BTNL8, C1orf116, C4A, C4B, C4BPA, C5, C6orf62, C9, C9orf78, CA1, CA2, CA3, CA4, CACNA1E, CAMK4, CARM1, CASC3, CASTOR2, CAT, CCDC124, CCDC15, CCDC24, CCL5, CCNDBP1, CCNI, CCR1, CCS, CD177, CD226, CD247, CD28, CD8A, CD8B, CD96, CDA, CDC25B, CDC27, CDC34, CDC42BPA, CDH1, CDH3, CDH6, CDHR3, CDIPT, CDKL4, CDKN2D, CEACAM1, CELA1, CELF3, CENPI, CFAP298-TCP10L, CFAP99, CHP1, CHPT1, CHST8, CISD2, CIZ1, CKAP4, CLEC4D, CLIC2, CLSTN2, CMAS, CMBL, CMPK2, CNPPD1, COL13A1, COL14A1, COL6A2, COLGALT2, COPS3, CPEB4, CPLX2, CR1, CR1L, CREB3L1, CREB5, CREG1, CRLF1, CROT, CRPPA, CRYBB3, CSDE1, CTNNAL1, CTSB, CUX2, CXADR, CYP3A43, CYSTM1, CYYR1, DAP, DAPP1, DCAF10, DCAF11, DCAF12, DCAF6, DCUN1D1, DDB1, DDIAS, DDX60, DDX60L, DEMA1, DENND1A, DENND4A, DHX40, DIAPH3, DLGAP5, DMTN, DNA2, DNAAF11, DNAH14, DNAJA4, DNAJB2, DNAJC25-GNG10, DNAJC6, DNHD1, DOCK4, DPCD, DPM2, DRC11, DRC8, DRICH1, DRP2, DSC2, DTHD1, DYNLL1, DYRK2, DYRK3, DYSF, E2F2, E2F4, ECHDC2, ECSIT, EEF1A2, EIF1, EIF1B, EIF2AK1, EIF2AK2, EIF3B, EIF5A, ELL2, ELOB, ELOF1, EMC3, EMID1, ENDOD1, ENTPD5, ENTREP2, EPB41, EPB42, EPHA4, EPN1, EPOR, EPSTI1, ERBB2, ERFE, ERMAP, ETV7, EXOG, F5, FABP2, FABP6, FAHD1, FAM117A, FAM185A, FAM20B, FAXDC2, FBXL5, FBXO32, FBXO39, FBXO7, FBXO9, FCAR, FCGR1A, FCHO2, FCRL3, FCRL6, FECH, FEM1A, FFAR2, FGD4, FGF13, FGF14, FGF8, FGFBP2, FHDC1, FHIP2A, FHL2, FIS1, FKBP10, FKBP8, FKRP, FLCN, FLYWCH1, FOLR3, FOXJ2, FOXO3, FOXO3B, FOXO4, FPR1, FPR2, FRK, FRMD4A, FTCD, FTH1, FTL, FUNDC2, FURIN, FZD5, FZR1, GABARAP, GABARAPL2, GABRB2, GADD45A, GAL3ST2, GALNT5, GATA1, GATA3, GBGT1, GCA, GCAT, GCK, GCLC, GDE1, GET3, GFUS, GHITM, GID4, GID8, GIMAP1-GIMAP5, GJC2, GK, GLIS1, GLRA1, GLRA3, GLRX5, GLT1D1, GLUL, GMPR, GNA12, GNAS, GNB2, GNLY, GPAT3, GPHA2, GPLD1, GPR146, GPR160, GPR63, GPR84, GPS2, GPSM2, GPX1, GPX3, GRB10, GRHL2, GRIFIN, GRINA, GRK7, GSK3A, GSPT1, GTPBP1, GUCD1, GUK1, GXYLT2, GYPA, GYPB, GYPC, GYPE, GZMB, GZMK, H1-0, H2AC6, H2AJ, H2BC26, H2BC4, HABP4, HAGH, HBA1, HBA2, HBB, HBD, HBG1, HBG2, HBM, HBQ1, HDDC2, HDGF, HDLBP, HECTD3, HEMGN, HEPACAM2, HERC5, HEYL, HIP1, HIPK1, HK1, HK3, HMBS, HPS1, HSD17B11, HSD17B14, HYDIN, IFI27, IFI44, IFI44L, IFI6, IFIT1, IFIT1B, IFIT2, IFIT3, IFIT5, IFITM3, IFT52, IGF2, IGF2BP2, IGSF6, IL15RA, IL1RN, IL27, IL32, IL7R, INPP5K, IQANK1, IRAK3, ISCA1, ISCU, ISG15, ITLN1, ITPR3, ITSN1, JAKMIP2, JAZF1, JSRP1, JTB, JUND, KANK2, KAT2B, KCNG2, KCNH1, KCNH2, KCNJ9, KEL, KIAA0930, KIAA1958, KIAA2012, KIF13A, KIF14, KIF15, KIF18A, KIF4A, KIF5C, KLC3, KLF1, KLF12, KLHDC8A, KLRB1, KLRD1, KLRK1, KRABD1, KREMEN1, KRT1, KSR2, LCK, LDLRAP1, LEP, LEPR, LGALS3, LGI2, LGR6, LHFPL2, LILRA5, LILRA6, LIPM, LIPN, LLPH, LMNB1, LOC124902436, LPCAT2, LRP10, LRRC2, LRRC4, LRRD1, LSMEM2, LTBP2, LURAP1, LYL1, LYPD2, MAF1, MAN2A2, MAOA, MAP1LC3B, MAP2K2, MAP2K3, MAP2K7, MAP3K19, MARCHF2, MARCHF8, MARCKS, MARF1, MARK3, MATK, MBNL3, MBOAT2, MCEMP1, MCF2L2, MCOLN1, MCTP1, MCTP2, MED25, MEGF9, MELK, METTL22, METTL9, MFN2, MFSD2B, MGAM, MGAM2, MICAL2, MIIP, MILR1, MIMS2, MKNK2, MKRN1, MLC1, MMP9, MOSPD1, MPG, MPP1, MRC2, MSR1, MTARC1, MTMR3, MX1, MX2, MXI1, MYBL1, MYBL2, MYL4, MYL6, MYO10, MYO3A, MYO6, MYOM2, NACAD, NAIP, NALF2, NAPA, NARF, NATD1, NCALD, NCKAP5, NCOA4, NEDD4L, NEIL3, NEMF, NFATC2, NFE2, NFIL3, NFIX, NKG7, NLRC3, NLRC4, NME1-NME2, NPL, NPRL3, NR1D2, NR5A2, NRDC, NRIP3, NRXN3, NSG1, NT5M, NTAN1, NTRK2, NUAK1, NUCB1, NUDT4, NUDT4B, NUSAP1, OAS1, OAS2, OAS3, OAT, OAZ1, ODC1, OOEP, OPTN, OR2T8, OR2W3, ORMDL3, OSBP2, P2RY13, P4HA3, PA2G4, PADI2, PADI4, PAQR9, PARP10, PARP9, PARPBP, PBX1, PBX4, PCBP1, PCBP2, PCDH1, PCGF5, PCNX2, PCTP, PCYT1B, PDE2A, PDE4DIP, PDGFD, PDGFRL, PERCC1, PFKFB2, PGBDF, PHLPP2, PHOSPHO1, PICALM, PIERCE1, PIK3R2, PIM1, PINK1, PIP4K2A, PIP5K1B, PITHD1, PKD1L3, PLAAT1, PLAUR, PLB1, PLCL2, PLEK2, PLEKHA8, PLPP4, PLSCR1, PLSCR4, PNKD, PNP, PNPLA2, POC1B, POC1B-GALNT4, POLE2, POLQ, POLR1D, POLR2J2, POPDC2, POTEG, POU2F1, POU2F3, PPM1A, PPP1CB, PPP1R9B, PPP2R5B, PPP3R1, PPP6R1, PRCC, PRDM5, PRDX2, PRDX5, PRDX6, PRH1, PRKCH, PROK2, PRR5-ARHGAP8, PRSS23, PRY, PSMD4, PSME4, PSMF1, PSTPIP2, PTGES3, PTGFR, PTPRD, PTPRF, PTPRN2, PYGL, QPCT, QPRT, R3HDM4, RAB11B, RAB25, RAB2B, RAB3IL1, RAB5A, RAB6A, RAB6B, RAD21L1, RAD23A, RALB, RALBP1, RANBP10, RANBP9, RAP1GAP, RASA3, RASGEF1C, RBBP8, RBFOX3, RBM38, RCL1, REG4, REPS2, RETN, RETREG2, REXO2, RGCC, RGPD4, RGS10, RGS6, RHAG, RHBDD1, RHBDL3, RHCE, RHD, RHOXF1, RIC3, RILP, RIOK3, RIPOR3, RMC1, RMND5A, RNF10, RNF11, RNF123, RNF14, RNF17, RNF175, RNF182, RNF187, RNF40, ROPN1L, RORA, RPE, RPIA, RPL36A-HNRNPH2, RPS12, RRAGD, RSAD2, RSU1, RTP5, RUMY1, RUNDC3A, RXRA, S100A12, S100A13, S100A8, S100A9, S100P, SACK1A, SAMD9, SBK1, SCART1, SCGN, SCN5A, SCN9A, SDCBP, SEC14L1, SEC14L4, SEC62, SELENBP1, SELENOK, SELL, SEMA6B, SERF2, SERPINA1, SERPING1, SESN3, SFRP2, SGIP1, SH3PXD2B, SHARPIN, SHF, SHISA7, SHISAL2A, SIAH2, SIDT1, SIGLEC1, SIPA1L2, SIRPB1, SIRPB2, SIRPD, SKA3, SLA2, SLAMF6, SLC14A1, SLC15A3, SLC18B1, SLC1A1, SLC1A5, SLC22A23, SLC22A4, SLC24A4, SLC25A26, SLC25A37, SLC25A39, SLC25A42, SLC25A48, SLC26A8, SLC2A1, SLC2A4, SLC30A10, SLC38A5, SLC40A1, SLC43A1, SLC44A5, SLC48A1, SLC4A1, SLC66A2, SLC6A19, SLC6A8, SLC6A9, SLC7A1, SLC7A5, SLC9A4, SLC9B1, SLFN12L, SLFN14, SLIT2, SMAD9, SMIM1, SMIM24, SMIM5, SMOX, SNCA, SNPH, SNX3, SOHLH2, SORT1, SOSTDC1, SOX6, SPICE1, SPINK8, SPOCK2, SPON2, SPOPL, SPSB3, SPTA1, SPTB, SRGAP2, SRRD, SRSF8, SRXN1, ST13, ST3GAL2, ST3GAL6, ST6GALNAC4, STARD9, STAU1, STEAP3, STEAP4, STIL, STK11, STK39, STK4, STMP1, STOM, STOML2, STON1-GTF2A1L, STRADB, STXBP2, SUCO, SULT1B1, SULT1C4, SVBP, SWT1, SYTL2, TAL1, TALDO1, TANGO2, TAS2R30, TBC1D22B, TBCEL, TBX21, TCF3, TCP11L2, TDRD9, TECTA, TENT5C, TERF2IP, TESC, TEX11, TFDP1, TFE3, TFR2, TFRC, TGFBR3, TGM2, THEM5, THOC7, TIMM23, TIMP2, TIPE3, TK1, TLCD4, TLCD4-RWDD3, TLN2, TLR2, TLR5, TLR8, TMBIM1, TMC5, TMCC2, TMEM150C, TMEM158, TMEM183A, TMEM200B, TMEM272, TMEM63B, TMEM86B, TMEM9B, TMOD1, TNFAIP6, TNFSF10, TNFSF13B, TNIK, TNIP1, TNS1, TNXB, TPGS2, TPRG1L, TPX2, TRAK2, TRAPPC5, TRIM10, TRIM58, TRIP12, TRPM8, TSPAN5, TSPAN7, TSPO2, TSTD2, TUBB2A, TUBB4B, TVP23C-CDRT4, TWIST2, TXN, TXNDC16, UBA52, UBAC1, UBALD2, UBAP1, UBASH3A, UBB, UBE2F, UBE2H, UBE2M, UBE2O, UBE2V1, UBL7, UBXN6, UGT2B17, UPK1B, UPK2, UPRT, USHBP1, USP12, USP32, VCF1, VNN1, VSTM2B, VTI1B, VWCE, WASF2, WBP2, WDFY3, WDR26, WDR45, WDTC1, WIPF3, WIPI1, WIPI2, WNK1, WNT8B, WSCD2, XAF1, XK, XPO7, YBX1, YBX3, YIPF3, YIPF6, YOD1, YPEL1, YPEL3, YPEL5, YY1AP1, ZAP70, ZCCHC2, ZDHHC14, ZDHHC19, ZDHHC3, ZER1, ZMAT2, ZNF253, ZNF428, ZNF438, ZNF705A, ZNF831, ZRANB1, ZSWIM5
Column: 1805216.f2.txt--gene_id
Caption: Table S2: the list of DE-mRNAs in PBMCs between DCC patients and LC controls  Click here for additional data file

Paper: PMC9691389 (part 1 of 3)
